Paper: PMC11145333
Source: Rummagene, which extracts columns of genes from supplementary tables. Genes are given as human symbols even where the study used another organism, and not in the table's order.

Column: mmc2.xlsx-Sheet1-Table_S1_The_DETACH_Signature_DS_genes_related_to_Figure_1
Genes (61): ARRDC5, BCL2L14, C4orf50, CD3G, CRTAM, CXCR6, DCANP1, DTHD1, FASLG, FCRL3, FCRL6, FLT3, FUT7, GPR171, GTSF1L, GZMH, HEATR9, HSH2D, HTRA4, IDO2, IFNG, IL12B, IL18RAP, IL27, ITGAD, JAKMIP1, KIR2DL4, KIR3DL1, KIR3DL2, KLRC1, KLRD1, LTA, LY9, NUGGC, P2RY10, PDCD1, RGL4, RTP5, SAMD3, SH2D1A, SIRPD, SIRPG, SIT1, SLA2, SLAMF6, SLC12A3, SMIM43, SPNS3, SSTR3, TARP, TBX21, TESPA1, THEMIS, TIFAB, TRAT1, UBASH3A, ZBP1, ZBTB32, ZC3H12D, ZNF683, ZNF80
